Paper: PMC7522761
Source: Rummagene, which extracts columns of genes from supplementary tables. Genes are given as human symbols even where the study used another organism, and not in the table's order.

Column: main.nxml--Dermatomyositis_Muscle
Caption: extract large number of genes for each of the meta-analyses conducted using STARGEO (see **Table 1**)  Summary of the top up and down-regulated genes from the meta-analysis of muscle and skin samples from dermatomyositis patients. Experimental log ratios indicating magnitude of change from control samples are shownGALDDX3YFADS1RPS4Y1GLDCRPS4Y2KDM5DPM20D1EIF1AYPDE6A
Genes (8): GBP1, POSTN, IFIT3, IFIT5, IFIT2, RSAD2, IFI44, STAT1

Column: main.nxml--Unnamed_2
Genes (6): C2orf72, GNB1L, TFRC, RASA4, HKDC1, AMACR

Column: main.nxml--Unnamed_4
Genes (10): KLRC1, RSAD2, OAS2, IFI44, BST2, OASL, CXCL10, ISG15, HERC5, MX2

Column: main.nxml--Unnamed_6
Genes (10): PDE6A, FADS1, RPS4Y2, PM20D1, GAL, EIF1AY, DDX3Y, GLDC, KDM5D, RPS4Y1

Column: mmc1.docx-0-Symbol
Caption: Supplemental table S1
Genes (423): CCNA2, OAS1, CDKN2A, NDC80, IRF9, TLCD4, TYMP, SHISA5, TAP2, PLEK, AKAP7, APOL1, IDO1, HAVCR2, GSTM3, GNLY, KLRC1, GPM6A, SP140L, WNT4, SRGN, STAT1, LAIR1, ACSBG1, ADORA3, BCAT2, AMY2B, CLEC1A, LYN, SF1, EFEMP1, IFI44, SIX1, TNFRSF10B, NIP7, TBX5, MCUB, WNT2B, FADS1, PON3, LGALS9, TCN2, ACSL4, RGS16, ZNF540, TLR4, OASL, SERPINB4, PXDN, ZNF91, BTN3A2, SLFN5, UNC93B1, COTL1, GJD3, IRF7, PSMB9, KLRF1, FOXP2, MEF2A, ITGA5, EPB41L3, APOB, FABP7, PGF, SNX10, HDGFL3, MS4A6A, MNDA, CYBB, SYT17, DOCK8, ZNG1B, TM7SF2, CCR1, RPSA, FCGBP, TLR1, TNFSF13B, CTSC, WFDC12, BST2, TMEM52, CRAT, BCKDHB, IFIT2, ACAD8, CCL4, SLFN11, ZC3HAV1, TRIM34, CENPK, MTURN, ALDH3A2, MS4A4A, ZP1, RAB20, SAA2, HERC5, ADAR, ALDH3A1, SKA2, PLA1A, BAG2, TRIM14, XAF1, SERPINE1, SAMD9, ELOVL3, FGFR3, SLC47A1, HMGCS2, CTSS, RPSA2, GNAS, CTHRC1, ACAA2, CYP4F8, PDE6A, DCT, CXCL10, TRIM21, PLP1, CCL8, TRIM52, NFE2L3, PM20D1, BATF3, NABP1, CLDN22, CCL5, CRLF1, COL23A1, NCAPG, TRIM45, BLNK, THBS1, GBP1, TLR7, FABP5, IGSF1, ACKR4, CD1E, MICB, CXCR3, TRIM5, IL7R, SELE, LYPD1, RSAD2, NFYA, VCAM1, SPINK7, PCOLCE2, DYNLT1, PSMB10, IL15, BTN3A1, CYP2S1, RYR1, PHYHIP, ZNF160, KLHDC7B, THY1, RPS4Y1, IFI27, PTPRG, IFI30, FCN3, CXCL2, ETV7, ABCA5, A3GALT2, CDH12, CCN6, MX1, PTPRC, SLC14A1, LCE3D, CARD10, DLGAP5, ZNF254, DDX3Y, APOC1, NKG7, ADGRF5, PKIB, COL9A3, ATP10A, APOBEC3G, NMI, GRAMD2B, TRIM38, EFHC2, RNF213, IRAG1, PLEKHO1, IFITM2, PLAAT4, H3C6, IL4I1, TRIM6, ISG15, TMEM97, SVIL, IRF1, GLB1L3, PLAC8, CLEC4E, REC8, INA, TCP11L1, ROBO2, KIF11, HMGCR, KRT9, GIMAP1, PLSCR1, GEMIN2, DPP6, PDZD2, TMTC1, MPZL2, TARP, CD2, FOLH1, NEXMIF, PATJ, COL6A5, HESX1, CLN8, CHN1, OAS2, GAPDHS, B2M, ZNFX1, ENPEP, GAL, MEX3D, ISG20, ALOX15B, KDM5D, IFIT3, APOL6, CST7, PYDC1, SERPING1, RNF114, GREM1, LGALS3BP, KLHL5, GTPBP2, SRD5A3, RPS4Y2, MELK, STK17B, PRSS12, GZMB, CCRL2, RPS23, UBA7, RASSF4, ZFY, CTSL, CYP4F3, APOL2, HLA-F, LAP3, C1orf162, TNFAIP6, LILRB4, CLSTN2, TINCR, C14orf132, FLVCR2, ZBED8, NEDD9, C1S, FBLN1, IFI35, C2, ADGRG6, NUB1, FCN1, HHEX, HADH, MYO1B, SLC15A3, DRAM1, CASP1, GSDMD, BTN3A3, HS3ST3A1, EIF1AY, PRF1, CD69, SC5D, CUX2, TAGAP, PI3, PENK, APOL3, SYT11, CRABP1, MLKL, OTOF, BIN2, KRTAP4-3, GIMAP2, UBD, CYRIA, NLRC5, FPR3, GLDC, L1CAM, WARS1, LILRA5, SEC14L4, EMILIN3, CFB, PSMB8, APOBEC3H, ST8SIA4, EAF2, KMT2A, EGFL6, EIF2AK2, PBK, CIMAP1B, EIF4B, IL18BP, CHORDC1, PNPLA3, SHFL, LCP2, SH3TC1, DDX60L, SOX6, MUC1, C3AR1, ICAM2, BAGE5, IFT22, C1R, LYPD2, KYNU, APBB1IP, CALHM6, TYR, ACO1, ACSM3, CCR7, PARP14, THEMIS2, MVD, MMP9, SCLT1, FAS, POMZP3, PRDM1, ANKRD18A, PML, UBE2L6, UGT2B11, CD68, AKR1B10, C1GALT1, DHX58, PIK3AP1, TF, CHMP5, RAC2, LGMN, PECAM1, PARP10, NACAD, NTS, MMP1, TDO2, GBP3, EVI2B, IFITM1, AOAH, LAMP3, CMKLR1, HCLS1, HSD11B1, CYTH4, IFITM3, TAPBP, TECR, SMCHD1, BROX, SLCO4C1, HAO2, IRS2, RTP4, APOE, SELL, SLC7A7, HOXA5, STEAP4, CARD16, GMFG, FASN, OAS3, NCKAP1L, BATF2, ADM, PCDH17, TYROBP, MS4A7, GCA, MX2, PPARA, SPTLC2, LAG3, KIT, ALDH6A1, GALNT6, IFIT5, ITGA1, TMEM229B
